Paper: PMC9762333
Source: Rummagene, which extracts columns of genes from supplementary tables. Genes are given as human symbols even where the study used another organism, and not in the table's order.

Column: ccr-21-3329_supplementary_tables_1-3_supp1-3.docx-1-Proliferation
Caption: Click here for additional data file
Genes (226): ACTL6A, ANLN, ARHGAP11A, ASF1B, ASPM, ATAD2, ATAD5, AURKA, AURKB, BCL2L12, BIRC5, BLM, BRCA1, BRIP1, BUB1, BUB1B, CCNA2, CCNB1, CCNB2, CCNE1, CCNE2, CCNF, CDC20, CDC25A, CDC25C, CDC45, CDC6, CDC7, CDCA2, CDCA3, CDCA4, CDCA5, CDCA7, CDCA8, CDK1, CDK2, CDKN3, CDT1, CENPA, CENPE, CENPF, CENPH, CENPI, CENPK, CENPL, CENPM, CENPN, CENPO, CENPU, CENPW, CEP55, CHAF1A, CHAF1B, CHEK1, CHEK2, CIP2A, CKAP2, CKAP2L, CKS1B, CKS2, CLSPN, DBF4, DDIAS, DEPDC1, DEPDC1B, DIAPH3, DKC1, DLGAP5, DNA2, DNMT1, DSCC1, DSN1, DTL, E2F1, E2F2, E2F7, E2F8, ECT2, EME1, ERCC6L, ESCO2, ESPL1, EXO1, EZH2, FAM111B, FANCA, FANCB, FANCD2, FANCI, FBXO5, FEN1, FOXM1, GINS2, GINS3, GINS4, GTSE1, H2AX, H2AZ1, HASPIN, HAUS8, HELLS, HJURP, HMGA1, HMGB2, HMMR, HROB, IQGAP3, KIF11, KIF14, KIF15, KIF18A, KIF18B, KIF20A, KIF20B, KIF23, KIF2C, KIF4A, KIFC1, KNTC1, KPNA2, LIN9, LMNB1, LMNB2, MAD2L1, MASTL, MCM10, MCM2, MCM3, MCM4, MCM5, MCM6, MCM7, MCM8, MELK, MKI67, MMS22L, MND1, MYBL2, NCAPD2, NCAPG, NCAPG2, NCAPH, NDC80, NEIL3, NEK2, NUDT1, NUF2, NUP37, NUSAP1, OIP5, ORC1, ORC6, PBK, PCLAF, PCNA, PIF1, PIMREG, PLK1, PLK4, POC1A, POLA2, POLD1, POLE2, POLQ, POLR2D, PRC1, PRIM1, PRR11, PSRC1, PTTG1, RACGAP1, RAD51, RAD51AP1, RAD54L, RAN, RANBP1, RDM1, RECQL4, RFC2, RFC3, RFC4, RFC5, RFWD3, RNASEH2A, RRM2, SACK1D, SGO1, SGO2, SHCBP1, SKA1, SKA3, SKP2, SMC2, SMC4, SNRPD1, SPAG5, SPC24, SPC25, STIL, STMN1, TACC3, TCF19, TEDC2, TIMELESS, TK1, TMPO, TONSL, TOP2A, TOPBP1, TPX2, TRAIP, TRIP13, TROAP, TTF2, TTK, UBE2C, UBE2T, UHRF1, VRK1, WDHD1, WDR62, WDR76, XRCC2, ZNF367, ZWILCH, ZWINT

Column: ccr-21-3329_supplementary_tables_1-3_supp1-3.docx-1-Stroma_EMT_TGF-β
Caption: Click here for additional data file
Genes (53): ADAMTS2, ADGRA2, ADGRL4, AEBP1, ANGPTL2, ANTXR1, ARHGAP11A, AXL, CALHM5, CCDC80, CCN4, CD248, CD93, CDH11, COL15A1, COL1A2, COL3A1, COL5A1, COL5A2, COL6A2, COL6A3, COL8A1, CRISPLD2, DCN, ECM2, EDNRA, FBN1, FILIP1L, FSTL1, GGT5, GLT8D2, HEG1, HSPA12B, ITGA11, JCAD, LAMA4, LRRC32, MMP2, MSRB3, MXRA8, NID2, OLFML1, OLFML2B, PCOLCE, PDGFRB, PODN, RAD51AP1, RUNX1T1, SPARC, THBS2, THY1, TSHZ3, VCAN

Column: ccr-21-3329_supplementary_tables_1-3_supp1-3.docx-1-RAS
Caption: Click here for additional data file
Genes (11): ADAMTS2, DUSP6, EPHA2, ETV4, FOSL1, LGALS3, PHLDA1, S100A6, SLCO4A1, SPRY2, SPRY4

Column: ccr-21-3329_supplementary_tables_1-3_supp1-3.docx-1-MYC
Caption: Click here for additional data file
Genes (30): BCL2L12, BOP1, BYSL, CCDC86, CCT3, CCT7, CDC25A, DKC1, EXOSC4, FARSA, FASTKD4, IPO4, MRPL12, MRTO4, NOP16, NOP2, NOP56, NPM3, PA2G4, PAICS, PUS1, RANBP1, RPP40, RRP9, RRS1, TOMM40, TOP1MT, WDR4, WDR74, XPO5

Column: ccr-21-3329_supplementary_tables_1-3_supp1-3.docx-1-WNT
Caption: Click here for additional data file
Genes (13): AXIN2, BMP4, C9orf152, CFTR, LGR5, NKD1, ODAM, PPP1R1B, RNF43, SLC44A4, SP5, TSPAN8, VWA2

Column: ccr-21-3329_supplementary_tables_1-3_supp1-3.docx-1-Hypoxia
Caption: Click here for additional data file
Genes (20): ADM, ANGPTL4, CA9, DDIT4, EGLN3, ENO1, ERO1A, FOSL1, LDHA, NDRG1, P4HA1, P4HA2, PDK1, PFKP, PGK1, SLC16A3, SLC2A1, TGFA, TPI1, UPP1

Column: ccr-21-3329_supplementary_tables_1-3_supp1-3.docx-1-Glycolysis
Caption: Click here for additional data file
Genes (30): ADM, B3GNT4, BAK1, BMAL2, CA9, CDC20, CDCA2, CDCP1, CEP55, CXCL8, ENO1, EPHA2, ERO1A, FOSL1, GAPDH, GSTP1, LDHA, MTHFD1L, ORC1, PDK1, PFKP, PGK1, PLAUR, PLK1, S100A9, SLC16A3, SLC2A1, TEAD4, TPI1, TUBA1C

Column: ccr-21-3329_supplementary_tables_1-3_supp1-3.docx-1-Angiogenesis
Caption: Click here for additional data file
Genes (16): ACKR3, ANGPT2, ANGPTL4, CD34, CDH6, COXFA4L2, DLL4, ENPEP, ESM1, FLT1, FLT4, KDR, SEMA5B, TEK, TIE1, VEGFA

Column: ccr-21-3329_supplementary_tables_1-3_supp1-3.docx-1-gMDSC; ccr-21-3329_supplementary_tables_1-3_supp1-3.docx-1-gMDSC_1
Caption: Click here for additional data file
Genes (43): ADGRE2, ADGRE3, ADGRG3, AQP9, BCL2A1, CASP5, CCL18, CCL20, CD300E, CTSC, CXCL1, CXCL2, CXCL3, CXCL5, CXCL6, CXCL8, CXCR1, CXCR2, FCGR3B, FPR1, FPR2, IL1B, IL1R2, IL2RA, IL6, LILRA3, LILRA5, LILRB3, LYN, MCEMP1, MEFV, NCF2, OSM, PLAUR, PPBP, S100A12, S100A8, S100A9, SERPINB1, SLC11A1, SOD2, TNFAIP3, TREM1

Column: ccr-21-3329_supplementary_tables_1-3_supp1-3.docx-1-mMDSC
Caption: Click here for additional data file
Genes (207): ABI3, ADAP2, ADGRE2, ADORA3, AIF1, ALOX5AP, AOAH, APBB1IP, APOC1, ARHGAP9, ARRB2, BCL2A1, BIN2, BTK, C19orf38, C1QA, C1QB, C1QC, C1orf162, C3AR1, C5AR1, CCL4, CCR1, CCR2, CCR5, CD14, CD163, CD180, CD300A, CD300C, CD300LB, CD300LF, CD33, CD37, CD4, CD48, CD52, CD53, CD68, CD72, CD74, CD80, CD84, CD86, CIITA, CLEC12A, CLEC4A, CLEC4E, CLEC7A, CMKLR1, CORO1A, CRTAM, CSF1R, CSF2RA, CSF2RB, CSF3R, CST7, CTSB, CTSS, CYBB, CYTH4, CYTIP, DNAJC5B, DOCK2, DOK2, DOK3, DPEP2, EVI2A, EVI2B, FCER1G, FCGR1A, FCGR2A, FCGR2B, FCGR3A, FCN1, FERMT3, FGD2, FGR, FLVCR2, FMNL1, FOLR2, FPR1, FPR3, FYB1, GAB3, GIMAP4, GMFG, GNGT2, GPR65, GPR84, GPSM3, HAVCR2, HCK, HCLS1, HCST, HK3, HLA-DMA, HLA-DMB, HLA-DOA, HLA-DRA, HMOX1, HTRA4, HVCN1, ICAM1, IFI30, IGSF6, IKZF1, IL10RA, IL12RB1, IL16, IL18BP, IL21R, IL2RA, ITGAL, ITGAM, ITGAX, ITGB2, JAML, KLHL6, LAIR1, LAPTM5, LAT2, LCP2, LILRA2, LILRA5, LILRA6, LILRB1, LILRB2, LILRB3, LILRB4, LRRC25, LSP1, LST1, LY86, LY96, MARCO, MFNG, MNDA, MPEG1, MS4A4A, MS4A6A, MS4A7, MSR1, MYO1F, NCF1, NCF2, NCKAP1L, NFAM1, NLRC4, NLRP3, NPL, OSCAR, PIK3AP1, PIK3CG, PIK3R5, PIK3R6, PILRA, PLEK, PLEKHO2, PRAM1, PTAFR, PTPN7, PTPRC, RASAL3, RASGRP4, RASSF4, RCSD1, RNASE2, RNASE6, SAMSN1, SASH3, SELPLG, SIGLEC1, SIGLEC10, SIGLEC14, SIGLEC5, SIGLEC7, SIGLEC9, SIRPB1, SLA, SLAMF8, SLC11A1, SLC15A3, SLC7A7, SLCO2B1, SP140, SPI1, SPN, SRGN, ST8SIA4, STX11, TAGAP, TASL, TFEC, TLR1, TLR2, TLR7, TLR8, TNFSF8, TREM2, TRPV2, TYROBP, VAV1, VSIG4, WAS, WDFY4, WIPF1
